Gene lists read by software from the paper's tables and supplementary files (Rummagene). Names were converted to human gene symbols, whatever the organism studied; row order is not kept.

Genes (15): CCKBR, CD24, DLX3, DPPA5, ERVFRD-1, GDF9, KLF17, OSR2, POU5F1, PTN, RNF168, SOX2, STC2, TLE6, ZSCAN4
Column: main.nxml--Genes
Caption: As shown in **Table 1**  Comparison between Key Genes of FSGs and DEGsGDF9DPPA5RNF168KLF17ZSCAN4TLE6CCKBRPTNCD24OSR2DLX3SOX2POU5F1STC2ERVFRD-1

Genes (1671): A1BG, A1CF, AAMDC, ABCB4, ABCB9, ABCC3, ABCC6, ABCG2, ABHD14B, ABHD3, ABHD8, ABI3BP, ACAD11, ACCSL, ACE, ACOT9, ACTL8, ACYP1, ADAD1, ADAM15, ADAMTS17, ADAMTS9, ADAMTSL1, ADAP1, ADCY5, ADCY9, ADGRE1, ADK, AFF1, AFMID, AGMO, AGPAT5, AHCYL1, AIP, AKIP1, AKIRIN2, AKR1C3, AKR7A2, ALDH1A2, ALDH4A1, ALDH8A1, ALMS1, ALOX15, ALOXE3, ALPL, AMBP, AMMECR1L, ANKMY2, ANKRD35, ANKRD37, ANKRD40CL, ANKRD6, ANKS4B, ANO6, ANP32E, ANXA2, AOAH, AOX1, AP1S1, APBA1, APOBR, AQP6, ARAP2, ARFGEF3, ARGFX, ARHGAP15, ARHGDIA, ARHGEF28, ARHGEF33, ARID3A, ARID4A, ARL14EP, ARL4D, ARL8B, ARMC2, ARRDC2, ART5, ASAH1, ASAH2, ASS1, ASTL, ATAD3C, ATF2, ATG101, ATG12, ATG14, ATG2A, ATG3, ATG9A, ATG9B, ATOSA, ATP10A, ATP10D, ATP1B2, ATP5F1B, ATP5IF1, ATP8A1, ATRNL1, AURKC, AZIN2, B3GNT2, B3GNT5, BAALC, BAG4, BAGE, BAIAP2L2, BAK1, BATF3, BAZ1A, BBIP1, BBS5, BBS9, BCAS1, BCL2L11, BECN2, BEX2, BEX3, BIK, BIN2, BLOC1S3, BLVRB, BMP15, BMP6, BNIP2, BNIP3, BNIP3L, BORCS5, BPGM, BRCA2, BRDT, BRINP1, BRWD3, BSG, BTF3, BTG1, BTN1A1, BTRC, BUD31, BZW1, C10orf120, C11orf65, C12orf43, C12orf60, C16orf46, C18orf21, C19orf53, C19orf67, C1GALT1, C1QBP, C1orf162, C1orf21, C1orf52, C21orf91, C2orf69, C2orf76, C3, C6orf52, C8orf33, C9orf85, CA10, CA12, CA6, CABP7, CABYR, CACNA1C, CACNA1D, CACNA2D1, CACNB3, CADPS2, CALN1, CAMK2A, CAPN12, CAPN13, CARMIL1, CASP6, CATSPERD, CATSPERT, CBLB, CBLN1, CBR1, CBS, CBX5, CCDC12, CCDC146, CCDC148, CCDC15, CCDC167, CCDC178, CCDC190, CCDC25, CCDC27, CCDC30, CCDC62, CCDC73, CCDC82, CCDC88A, CCK, CCKBR, CCNA1, CCNB1, CCNB1IP1, CCNB3, CCND2, CCNDBP1, CCNO, CCNP, CCNQ, CCNT1, CCP110, CCPG1, CCSAP, CD24, CD276, CD36, CD37, CD82, CD9, CDC26, CDC42EP1, CDCA7L, CDH12, CDH17, CDH3, CDK2AP2, CDK5RAP2, CDKN2AIP, CDON, CDR2, CELSR1, CEMIP2, CENPA, CENPP, CEP164, CEP85L, CEP97, CFAP251, CFAP299, CFAP58, CFAP92, CFAP96, CFAP97, CFD, CFLAR, CGNL1, CHRNA10, CHRNA7, CIART, CLC, CLCN4, CLDN11, CLDN4, CLEC10A, CLEC17A, CLEC2L, CLEC4C, CLIC1, CLIP4, CLK1, CLK4, CLOCK, CLSPN, CLSTN2, CMKLR1, CNBD1, CNBP, CNDP2, CNEP1R1, CNGB3, CNN1, CNN2, CNNM2, CNOT6L, CNPY4, CNRIP1, CNST, CNTN4, CNTRL, COCH, COL22A1, COL28A1, COL6A5, COL6A6, COQ4, CORO1A, COX4I2, COX6B2, CPEB4, CPED1, CPLX4, CPNE9, CPQ, CPS1, CPT1C, CR2, CRABP1, CREB5, CRELD1, CRIPT, CRISPLD2, CRKL, CRMP1, CRTAC1, CSAG1, CSF1R, CSGALNACT2, CSPG5, CT47B1, CTCFL, CTNNA2, CTNNA3, CTNNAL1, CTRB2, CTSF, CTTNBP2NL, CUL2, CUL5, CWC25, CXADR, CYB561, CYB5A, CYB5R1, CYGB, CYLD, CYP11A1, CYP2R1, CYP2S1, DAAM2, DAB1, DAW1, DAZAP2, DBH, DBP, DBR1, DCAF4L1, DCC, DCDC2, DCDC2C, DCHS2, DCLK2, DCLRE1B, DCP1A, DCP2, DCT, DCTD, DDA1, DDIAS, DDIT3, DDX10, DDX4, DDX5, DEDD, DEDD2, DEGS2, DENND11, DEPDC7, DEPTOR, DERL3, DES, DGKB, DGKE, DHRS3, DHX58, DIS3L, DLEU7, DLG5, DLL3, DLST, DLX1, DLX3, DLX4, DMRTB1, DNAH10, DNAH11, DNAH12, DNAH17, DNAH5, DNAI7, DNAJB1, DNAL1, DNM3, DNMT1, DNMT3L, DOCK2, DOCK9, DOK5, DOP1A, DPEP1, DPF3, DPP10, DPP6, DPPA3, DPPA5, DPRX, DRAM1, DRC11, DSC2, DSEL, DUSP12, DUSP18, DUXA, DYNC1LI1, DYNC2H1, EBF1, EBF2, ECSCR, EEF1AKMT2, EFCAB10, EFCAB6, EFHC2, EFNA4, EFNB3, EGF, EID3, EIF1AD, EIF1B, EIF4A3, EIF4E1B, EIF5, ELANE, ELAPOR2, ELAVL3, ELL3, ELOB, ELOC, ELOVL3, ELOVL4, EML5, EMP2, EMX1, ENDOV, ENG, ENO2, ENPP2, ENTREP1, EOLA2, EPCAM, EPHB1, EPHX1, EPS8L1, ERBB4, ERO1B, ERRFI1, ESCO2, ESYT1, ESYT3, ETFBKMT, ETNPPL, ETV5, EXO5, EXOC3L2, EXTL3, EYA1, EYA2, EZHIP, F13A1, FA2H, FABP3, FADS1, FADS2, FAIM2, FAM117B, FAM13A, FAM151A, FAM162B, FAM167A, FAM171B, FAM174B, FAM220A, FAM228A, FAM234A, FAM241A, FAM241B, FAM32A, FAM81B, FAM90A1, FAM9A, FANCE, FANCM, FBLN5, FBLN7, FBXL20, FBXL22, FBXO33, FBXO36, FBXO5, FBXW12, FBXW7, FER1L6, FGF14, FGFR1OP2, FGGY, FHIP1B, FHOD3, FIGLA, FKBP3, FKBP6, FKBPL, FLOT1, FMN1, FMO2, FNBP1, FOXN2, FOXR1, FRAT2, FRG1, FRMD3, FRS2, FSCN1, FSTL4, FTCD, FTL, FUCA2, FUT3, FUT5, FUT8, FXYD5, FYB1, G3BP2, GAB1, GABARAP, GABARAPL1, GABARAPL2, GABPA, GABRR3, GADD45B, GALK1, GAPDH, GATA2, GATA6, GBX2, GCH1, GCHFR, GCM1, GCNT3, GDAP1, GDE1, GDF9, GDPD1, GEM, GEMIN5, GFRA2, GGACT, GGCT, GINS3, GIP, GIT2, GLB1L, GLUD1, GLUL, GLYATL1, GNA12, GNA14, GNAT2, GNG11, GNG2, GNG3, GNG5, GNS, GOLM1, GOLM2, GPATCH11, GPATCH2L, GPATCH3, GPBP1, GPC5, GPC6, GPCPD1, GPD2, GPHA2, GPKOW, GPLD1, GPR137B, GPR143, GPR155, GPR158, GPR39, GPRASP3, GRAMD1B, GRAMD2A, GRHL1, GRHPR, GRIK2, GRIK4, GRIN2B, GRM7, GRN, GSTM3, GSTO2, GSTT1, GTF2A1L, GTF2F2, GTF3C6, GUCY1A2, H1-1, H1-8, H2AC17, H2AC6, H2AJ, H2AZ1, H2BC11, H2BC12, H2BC17, H2BC21, H2BC5, H2BC9, H3-3B, H3-5, H3C8, H4C8, HABP2, HAL, HAP1, HAPLN1, HAPSTR1, HAT1, HDAC8, HDAC9, HDC, HENMT1, HEPHL1, HERC6, HEXB, HEXIM1, HHAT, HHLA2, HILPDA, HINT1, HIPK3, HIRIP3, HJURP, HK2, HKDC1, HMCN1, HMOX1, HNF1A, HNF4A, HNRNPA1L2, HNRNPCL1, HNRNPCL2, HOMER2, HOXA7, HPF1, HPSE2, HRH2, HSD17B11, HSD17B4, HSF2BP, HSPB1, HSPB6, HTATIP2, HTR2A, HVCN1, HYLS1, ICAM5, ICOSLG, IER3, IER5, IFT22, IFT46, IGF1R, IGFBP3, IGFBPL1, IGSF10, IL13RA1, IL17B, IL1RAPL1, IL23R, IL2RA, IL40, ILDR2, IMPA2, IMPDH1, INA, ING2, ING3, INO80C, INPP5J, INSC, INTS6L, IPO8, IQUB, IRAG1, IRAG2, IRF4, IRGQ, IRX5, ISYNA1, ITGA11, ITGA4, ITGA5, ITGB4, ITGBL1, ITPRID2, IZUMO1R, JAG1, JAZF1, JMY, KALRN, KATNAL1, KBTBD6, KCNK5, KCNK9, KCNN4, KDM1B, KDM3A, KDM4A, KDM4D, KDM5B, KHDC1, KHDC1L, KHDC3L, KIAA0319, KIAA1191, KIAA1217, KIDINS220, KIF1A, KIF23, KIF27, KIF2C, KIF3A, KIF9, KITLG, KLF11, KLF12, KLF17, KLHL11, KLHL15, KLHL32, KLK10, KLK11, KMT2C, KPNA2, KPNA7, KPTN, KRABD1, KRABD4, KRT19, KSR2, LAMA2, LARP1B, LCOR, LDAF1, LDHA, LDHAL6A, LEF1, LEUTX, LGALS1, LGALS3, LGALS4, LGALS8, LGMN, LHX2, LINGO2, LIPM, LMBR1L, LMO7, LOXHD1, LPA, LPCAT3, LRAT, LRIG1, LRP1B, LRP2, LRP6, LRRC17, LRRC38, LRRC58, LRRC7, LRRFIP1, LRRIQ3, LRRK1, LRRTM4, LRTOMT, LUZP4, LYPD1, LYPD4, LYPLA2, LYSMD1, M1AP, MACC1, MAD2L1BP, MAEL, MAGEA12, MAGEA3, MAGEA4, MAGEA6, MAGEB1, MAGEB2, MAK, MALRD1, MAP1LC3B, MAP1LC3B2, MAP3K13, MAP3K7CL, MAP7D3, MAPK13, MAST3, MAST4, MASTL, MAT1A, MBD3L2, MBD3L3, MBD3L4, MBD3L5, MBIP, MBOAT7, MCFD2, MCRIP1, MCRIP2, MCTP1, MCTP2, ME2, ME3, MED19, MED31, MED6, MEGF10, MEGF11, MEX3B, MFAP1, MFN1, MFSD2A, MGAT1, MGST3, MICA, MINDY3, MIX23, MKRN1, MLF1, MMAA, MOK, MORN2, MOSPD1, MPG, MPP1, MPP2, MPST, MRC1, MRLN, MROH1, MRPL1, MRPS6, MSL2, MSRA, MT1X, MTAP, MTCL3, MTHFD1, MTHFD1L, MTHFD2, MTMR14, MTMR3, MTRES1, MUC12, MUC20, MVP, MYC, MYH15, MYLK3, MYO16, MYO1H, MYO5A, MYO7B, NABP1, NABP2, NAF1, NALCN, NANOGNB, NAV3, NAXE, NDRG4, NECTIN1, NEFM, NEK1, NELL1, NEO1, NET1, NFATC1, NFE2L3, NFKBIA, NFYA, NGDN, NHP2, NIBAN2, NIP7, NKIRAS1, NKX2-5, NKX3-1, NLGN1, NLRP11, NLRP13, NLRP14, NLRP4, NLRP5, NLRP8, NLRP9, NMNAT1, NMT2, NOBOX, NOCT, NOD1, NOL11, NOSIP, NOX4, NPAS3, NPHP1, NPM2, NPR3, NPTX2, NR2E1, NR2F2, NR3C2, NR6A1, NRAP, NRBF2, NRF1, NRN1L, NRXN1, NSG1, NUDT1, NUDT6, NUFIP1, NUP153, NUSAP1, NXF1, OASL, OBI1, OCA2, ODAM, ODF2L, ODR4, OLA1, OOEP, OOSP2, OPTN, OSBPL10, OSBPL9, OSER1, OSR2, OTULINL, OTX1, OTX2, OVCH1, OXSM, P2RY6, PABIR3, PABPN1L, PADI6, PAFAH1B2, PAG1, PAICS, PAIP1, PALM, PAM16, PANX1, PAPOLA, PAQR7, PARD6G, PARL, PARP16, PARVG, PATL2, PCDH11X, PCDH15, PCDH9, PCDHB2, PCDHB3, PCDHB5, PCDHGA12, PCGF6, PCLAF, PCLO, PCP4L1, PCSK5, PDCD2L, PDCL, PDCL3, PDE11A, PDE3A, PDE6B, PDE6C, PDE8B, PDE9A, PDGFRL, PDP1, PDPR, PDZD7, PEBP1, PEBP4, PELO, PFKFB3, PGF, PHACTR3, PHAX, PHEX, PHF13, PHOSPHO1, PIANP, PIAS1, PIERCE2, PIK3AP1, PIM1, PIWIL1, PIWIL2, PKD1L3, PKIB, PKM, PKP2, PLA2G4C, PLAAT3, PLAAT5, PLAG1, PLCD1, PLCH1, PLCL1, PLD2, PLEK2, PLEKHA5, PLEKHA6, PLEKHB1, PLEKHF1, PLEKHG1, PLEKHO1, PLIN5, PLLP, PLPP2, PLPP3, PLPPR1, PLS1, PLVAP, PLXNA1, PLXNA4, PLXNB1, PM20D1, PMM1, PNLDC1, PNMA1, PNMA5, PNRC1, POLE3, POLH, POLR2C, POLR2H, POLR3C, POLR3GL, PON2, POU5F1, PPARG, PPEF1, PPFIA2, PPIB, PPM1E, PPM1N, PPP1R13B, PPP1R14C, PPP1R15A, PPP1R35, PPP1R3B, PPP1R3C, PPP2R3A, PPP2R5B, PPP3CA, PPP4R4, PQBP1, PRAME, PRAMEF1, PRAMEF11, PRAMEF12, PRAMEF2, PRAMEF4, PRDM10, PRDX6, PRELID2, PREPL, PRG3, PRKAR2A, PRKCG, PRKCH, PRKD2, PRKG1, PRKN, PRKRIP1, PRNP, PROSER1, PRPF18, PRPF38A, PRPH, PRR13, PRR5L, PRSS23, PRSS41, PRSS58, PRTG, PSAT1, PSD3, PSMC6, PSMD14, PSMD5, PSORS1C2, PTGER3, PTGES3, PTN, PTPN13, PTPN22, PTPRD, PTPRH, PTPRJ, PTPRN2, PTTG1, PTTG2, PWWP2B, PXK, QPRT, R3HDML, RAB11FIP1, RAB29, RAB31, RAB34, RAB36, RAB3A, RAB3D, RAB42, RAB43, RAB9A, RABGEF1, RACGAP1, RADIL, RANGRF, RAP1B, RARB, RARRES2, RASA3, RASGRP3, RB1CC1, RBBP5, RBBP9, RBFOX1, RBM39, RBM44, RBM46, RBM48, RBM8A, RBMS3, RBMX2, RBP7, RBPJL, RC3H1, RCBTB1, RCN2, REC114, REEP1, REEP2, RELB, REXO2, RFPL1, RFPL2, RFPL3, RFPL4A, RFPL4AL1, RFPL4B, RGL2, RGS13, RGS2, RHEBL1, RHOB, RHOBTB1, RHOC, RHOU, RIIAD1, RIMKLA, RIMKLB, RLF, RLIM, RMI1, RMND1, RMP64, RND1, RND3, RNF11, RNF115, RNF122, RNF125, RNF138, RNF168, RNF34, RNF43, ROS1, RPF1, RPGRIP1, RPH3A, RPL10L, RPL26L1, RRM2, RRN3, RRS1, RS1, RSPH9, RSPO2, RSRP1, RTCA, RUNX2, RXRA, S100A11, S100A13, S100A6, S1PR2, SAA1, SAMD12, SAMD3, SAMD8, SARDH, SASS6, SAXO1, SC5D, SCD, SCG2, SCGB3A2, SCML2, SCNM1, SDE2, SDF2L1, SDK2, SEC11A, SEC14L1, SEC61A2, SELENOM, SEMA5A, SEMA6A, SENP5, SERHL2, SERPINF1, SERTAD1, SERTAD3, SETD7, SFN, SFR1, SFTPD, SGCD, SGMS2, SH2D4A, SH3BGRL, SH3BGRL2, SH3BGRL3, SHH, SHQ1, SIAH1, SIGLEC10, SIGLEC7, SIN3A, SKA2, SKOR1, SLA2, SLC12A5, SLC16A6, SLC17A5, SLC17A7, SLC1A3, SLC1A5, SLC1A6, SLC22A2, SLC25A13, SLC25A46, SLC27A6, SLC29A4, SLC2A14, SLC2A3, SLC34A2, SLC35A5, SLC35E4, SLC35F2, SLC35F3, SLC35F4, SLC38A1, SLC38A2, SLC38A8, SLC3A1, SLC41A1, SLC43A2, SLC43A3, SLC44A4, SLC4A11, SLC4A7, SLC5A11, SLC5A5, SLC66A1, SLC6A20, SLC6A5, SLC6A8, SLC75A1, SLC7A2, SLC7A6OS, SLC7A8, SLC7A9, SLC8A1, SLC8A2, SLC8B1, SLC9A9, SLCO3A1, SLIT3, SLU7, SMAGP, SMCO1, SMIM19, SMKR1, SNAI1, SNAPC1, SNAPC2, SNIP1, SNRNP35, SNUPN, SNX14, SNX16, SOAT2, SOCS6, SORBS1, SOX11, SOX15, SOX2, SP6, SPAG4, SPATA2, SPATA33, SPATA6L, SPDL1, SPDYC, SPESP1, SPG21, SPHK2, SPINK7, SPMAP2, SPMIP5, SPPL3, SPTLC2, SPTY2D1, SQOR, SRRM5, SRSF5, SSX2IP, STAG3, STARD9, STAT3, STC2, STEAP1, STEEP1, STK31, STK32B, STRA6, STS, STX10, SUGCT, SUSD6, SV2B, SVOPL, SYCP2, SYNE1, SYNJ1, SYNM, SYT16, SYT9, SYTL3, SYTL5, TAC1, TADA1, TAF13, TAF3, TAF5L, TAF7, TAFA3, TAS1R1, TBC1D23, TBCC, TBPL1, TBX5, TC2N, TCF7L2, TCL1A, TCL1B, TCTN2, TDG, TDRD1, TDRD6, TEAD3, TECTA, TENM3, TENT5C, TERF2IP, TESK2, TEX14, TEX15, TEX19, TEX30, TFB2M, TFDP2, TFIP11, TFPT, TGFA, TGM7, TGS1, THAP1, THAP5, THBS2, THBS4, THG1L, THRB, THSD7A, TIAM2, TIGIT, TIMM10B, TIMM50, TIPARP, TKT, TLE5, TLE6, TLL1, TM4SF5, TMEFF2, TMEM106C, TMEM134, TMEM150B, TMEM163, TMEM185A, TMEM209, TMEM229B, TMEM252, TMEM35B, TMEM37, TMEM50B, TMEM68, TMEM74, TMEM74B, TMEM92, TMPRSS11A, TMSB10, TMSB4X, TNFAIP8, TNFRSF21, TNIK, TNNC1, TNNI3, TNNT1, TOGARAM2, TOPORS, TOR1B, TOX2, TOX4, TP53TG3D, TPD52L1, TPM2, TPM4, TPRKB, TPRX1, TPST1, TPTE, TRA2A, TRAF5, TRARG1, TRIM36, TRIM48, TRIM51, TRIM54, TRIM60, TRIM61, TRIM64C, TRIM77, TRIO, TRIP12, TRIP6, TRMT112, TRMT44, TRPA1, TRPC7, TRPM5, TSPEAR, TTC23L, TTC39C, TTC4, TTC9C, TTYH2, TUBA1B, TUBA3E, TUBA4B, TUBAL3, TULP3, TUT7, TXNL4B, TYW1B, UAP1L1, UBE2B, UBE2C, UBE2G1, UBE2J1, UBE2U, UBR7, UBTFL1, UBXN1, UBXN11, UBXN7, UCHL1, UFC1, UFD1, ULK2, UNC13C, UNC45A, UNC5C, UNC93A, UQCC3, UQCC4, USH2A, USP12, USP13, USP2, USP29, USP3, USP34, USP7, USPL1, UTP3, UTS2B, VAMP1, VAV3, VCF1, VCF2, VGLL1, VKORC1, VMO1, VRTN, VWA3A, WASF3, WBP2, WDFY1, WDR20, WDR25, WDR37, WDR38, WDR45, WDR45B, WDR47, WDR76, WDTC1, WEE2, WNK3, XYLT1, XYLT2, YBEY, YBX2, YIPF4, YPEL2, YPEL5, YTHDF3, ZAR1, ZBED8L, ZBTB11, ZBTB16, ZBTB24, ZBTB8A, ZC2HC1B, ZC3H18, ZC3H6, ZCCHC10, ZCCHC2, ZCWPW1, ZEB1, ZFAND2A, ZFAND5, ZFP28, ZFP37, ZFPM2, ZFR2, ZFYVE1, ZFYVE19, ZHX3, ZIK1, ZIM2, ZIM3, ZKSCAN4, ZMAT5, ZMYM1, ZNF100, ZNF107, ZNF134, ZNF136, ZNF140, ZNF157, ZNF184, ZNF19, ZNF200, ZNF212, ZNF214, ZNF22, ZNF224, ZNF226, ZNF229, ZNF23, ZNF232, ZNF256, ZNF266, ZNF268, ZNF280A, ZNF280B, ZNF280C, ZNF296, ZNF304, ZNF350, ZNF394, ZNF416, ZNF436, ZNF473, ZNF479, ZNF487, ZNF490, ZNF501, ZNF502, ZNF506, ZNF526, ZNF528, ZNF530, ZNF534, ZNF555, ZNF561, ZNF568, ZNF574, ZNF578, ZNF581, ZNF584, ZNF586, ZNF595, ZNF596, ZNF597, ZNF606, ZNF616, ZNF618, ZNF622, ZNF639, ZNF654, ZNF668, ZNF669, ZNF675, ZNF677, ZNF679, ZNF684, ZNF689, ZNF701, ZNF705A, ZNF705G, ZNF707, ZNF716, ZNF727, ZNF728, ZNF735, ZNF736, ZNF766, ZNF778, ZNF829, ZNF830, ZNF845, ZNF875, ZNF878, ZNF880, ZNF90, ZNG1A, ZNG1B, ZNHIT3, ZP1, ZP2, ZP3, ZP4, ZSCAN18, ZSCAN21, ZSCAN4, ZSCAN5A, ZSCAN5B
Column: mmc3.xlsx-F-score_signature-Table_S2_F-score_siganture_genes_list_and_their_mean_gene_expression_at_each_stage
Caption: would give a low score for this gene, especially similar to ERVFRD-1 (Figure S1C; **Table S2**)  Table S2. F-score Signature Genes List and Their Mean Gene Expression atEach Stage

Genes (7): DLX3, DPPA5, ERVFRD-1, OSR2, POU5F1, SOX2, ZSCAN4
Column: mmc3.xlsx-Key_gene_expression-Table_S2_The_key_average_genes_expression_at_each_stage_and_representing_the_gene_expressed_highly_at_a_stage
Caption: would give a low score for this gene, especially similar to ERVFRD-1 (Figure S1C; **Table S2**)  Table S2. F-score Signature Genes List and Their Mean Gene Expression atEach Stage

Paper: PMC7066034
